Paper: PMC5834862
Gene lists read by software from the paper's tables and supplementary files (Rummagene). Names were converted to human gene symbols, whatever the organism studied; row order is not kept.

Column: 13048_2018_391_MOESM9_ESM.docx-0-UP-REGULATED_IN_ASCITES_1
Caption: gene expression analysis identified 114 genes with statistical significance (p < 0.05) (Additional file **9**)  Differentially expressed genes from RNA sequencing analysis. Significantly increased RNA (p < 0.05) from ovarian cancer ascites (n = 2) compared to benign peritoneal fluid (n = 3) are listed below as either up-regulated or down-regulated in ascites compared to peritoneal fluids. (DOCX 22 kb)
Genes (94): RNASE7, CCDC191, KLK5, KRTAP5-11, LYPD3, SLC22A2, MSRA, OVGP1, SEMA6D, RASAL3, CYP4F22, C4BPA, RGS16, INTU, DOCK11, CDSN, CEP70, SLC16A7, SEC16B, OR8D2, GZMA, RPRM, TFF3, GTPBP8, CXCL8, RBP1, ODF2L, DHX35, MEDAG, OR5AS1, TMEM37, PHOX2B, SDR9C7, GPX3, MMP2, CXCL3, CEACAM8, AZGP1, C2orf66, LRRN4, LCE2A, DET1, THEM5, SCARF2, C1orf226, MCOLN2, COX6B2, PNPLA3, STXBP6, SLC35E4, LGALS7B, OIT3, GPR37, OTOP1, PAGE4, PLPP3, NODAL, TNFRSF10A, TASP1, TOGARAM2, SERPINA5, IL2RB, ART4, HRC, EPPIN, BICDL2, DNAJB4, CSTA, HPR, LCE1F, TMEM158, PSCA, PKDCC, LAMA4, PIGU, ZNF584, CAP2, IGFBP1, LCE1B, SERPING1, FAM3D, LEP, OSGIN1, SLITRK6, PCM1, ALOX12B, GSDMC, LUM, RIBC1, EPHA10, LIPH, NPHP1, TNR, CA11
